Source: Rummagene, which extracts columns of genes from supplementary tables. Genes are given as human symbols even where the study used another organism, and not in the table's order.

Genes (12): NDST3, BCR, NUMBL, ACSS1, SORT1, DPP4, CYP2C8, TPO, DIS3, UGT2B4, ENTPD1, PTPRM
Column: pcbi.1008792.s041.xlsx-mutation-genes
Caption: is much more redundant than ORN. GO enrichment analysis of the downstream modules (see **S1 Table**)  LLG pathway enrichment analysis.(XLSX)  Click here for additional data file

Paper: PMC8049496
